Paper: PMC4631385
Source: Rummagene, which extracts columns of genes from supplementary tables. Genes are given as human symbols even where the study used another organism, and not in the table's order.

Column: v1.xml-Table_1-Name
Genes (9): CD163, CD36, CD68, MARCO, MSR1, SCARA3, SCARA5, SCARB1, SCARF1
